Gene lists read by software from the paper's tables and supplementary files (Rummagene). Names were converted to human gene symbols, whatever the organism studied; row order is not kept.

Genes (5): IL6 JAK1 JAK2 STAT3 TNF
Column: main.nxml--Gene_Name
Caption: 30s. The data were analyzed using the 2−△△Ct method. Primer sequences are listed at **Table 1**  qRT-PCR primersJAK1JAK2STAT3IL-6IL-1βTNFvWFFX

Paper: PMC6398278
